Gene lists read by software from the paper's tables and supplementary files (Rummagene). Names were converted to human gene symbols, whatever the organism studied; row order is not kept.

Genes (1564): COL4A1 ZNF514 PHF5A MRPL17 DGCR6L USP28 RPS24 EMC10 ARMC10 HMGA2 ZC3H13 TOP1 IFI27 U2SURP SERPING1 RSRP1 RIF1 AKAP12 BTG2 MAZ MAPK1IP1L WASL UBE2Q2 HSPA4 ADAR PTTG1 PTGDS ANKRD26 CDCA5 MED29 PSMA6 LLPH KRT10 LBR RPS9 PDGFRA THUMPD1 CD99 TBL1XR1 WDR13 PAPSS2 TMEM126A YTHDF2 KIDINS220 EIF4G1 FAM241B NBL1 CMTR1 PWWP2A POLA1 KRTCAP2 ANAPC15 GNAS UBE2T NPM3 TMEM263 ZNF681 SRI ZNF43 GTF3C6 LARP7 ATP8A1 HNRNPH2 HES1 LIG1 SQSTM1 RP9 SLC35E2B CLDN11 CCNB2 CDH7 IGFBP7 LAMTOR4 NPC2 BRD9 RBFOX2 BIRC6 PDS5B CYTL1 SMIM19 UBE2C CDC6 PSMA2 PRP4K KNOP1 DDX23 ANP32B INTS5 EIF5AL1 RNF216 FKBP2 JAK1 RPS8 SDSL MAP3K13 PDCD11 BLOC1S5 NT5DC2 CHCHD1 SELENOT TAF15 NME1 MYO1E TLK2 KRIT1 DIXDC1 RPS26 UCK1 TSPAN2 PHF3 NUP153 SUB1 MYDGF MDN1 ATP5PB CYBA NUDT4 RPL23 ANXA5 UBE2K BCL2L2-PABPN1 TMA16 DNAJC14 SRRM2 PRKD3 DIABLO RPS19 SPECC1L PRRC2C SOS2 TMEM237 TGIF2 TM9SF1 TRIM37 SPG21 PPIA RPS25 IFITM2 KDM2A NASP RPS18 DYNLRB1 MRPL36 HNRNPU FLYWCH2 SRSF9 RPL26 NSA2 RBP1 GXYLT2 DDX24 CCNI TRAPPC1 CCDC12 UHRF1 NDUFS7 HNRNPL NDUFV3 MT2A BSG ANP32A SERBP1 PTPMT1 GALNS RASSF8 NR4A1 AGTRAP MRPL57 TAF10 POLR2J APMAP MEX3A MYADM JPT1 ARCN1 RPS27A IGF2R TPM4 FEN1 RPS4Y1 CLTC NT5C1B CETN2 HSP90B1 SSR4 RPL22L1 HSBP1 CXADR TSPAN3 CCT5 EMID1 NT5C C1QTNF4 TM9SF4 SNRPC WAPL CDH2 EIF3I REL BPTF SENP6 P3H4 TERF1 DAPL1 IGBP1 TPM2 FMR1 NACA IQGAP1 MAP4K5 KLF6 AKIRIN1 PUM3 ABHD17A MRPL35 DMAC1 DGUOK EEF2 SEL1L MRPS25 SPTBN1 UCHL1 CKAP5 MRPS15 BMP4 TGS1 AGFG1 FOS RPS28 SMKR1 SCARB1 VBP1 PRPF31 MRI1 YY1 KDM1A TIMM10 AUP1 AMDHD1 ELOA RPSA CCNB1IP1 GINS1 LAMB1 MAP2K2 PHB2 HNRNPM UBTF ISY1-RAB43 MAT2A FBN1 GTF2H5 RAB5A ACTL6A SMARCA2 FXYD6 NSRP1 TMEM131L TRIB2 TXNL4A LRPPRC SRPRA ILF2 TMED2 ATF7IP HSP90AA1 DNAJC10 ARL14EP IK NAP1L4 DECR1 VPS35 TMEM219 ATP5IF1 COPS3 GNG5 TRAPPC4 CALR DIRAS1 TCF3 MCM6 ERH ELF2 EIF1 BRI3 MBNL1 RPS2 CEBPZ CLINT1 RPS7 FRG1 TMEM205 RRBP1 HSPA5 ANAPC16 DLK1 CDK11A NOP10 AEBP1 HDLBP GAL GOT2 IQGAP2 RNF145 ANAPC13 CCDC13 SOX11 TMEM14A FAM168B CFL1 FOSB PTK2 SKIC3 CEBPZOS ANAPC11 MED8 MAGEF1 WTAP EIF4G2 EPB41L2 BEX1 TRIM44 CPD PCM1 SLC25A10 PHF6 TRAPPC5 TUBB DDX39B BRK1 ANKRD10 TMEM258 CLIC4 PPP1R14B TBCA HOXA3 TMEM259 MELK GPX4 EWSR1 EIF1AY DUT ANO6 URGCP ZBED1 WSB1 MRPL18 NKPD1 REV3L CAB39 LMAN2 NDUFS8 BLVRA PRPF8 IRF3 NTMT1 BAG3 RANBP1 NFIC RBM14 HNRNPF SMARCA5 CYP1B1 RNF181 NUCB1 NUFIP2 APLP2 COMTD1 PDCD4 AFF3 ORMDL1 TIMM21 TOPORS PIM1 HEY1 TRIAP1 GOLM1 DCXR SMC2 THUMPD3 H3C15 CFDP1 NUCLEOLIN YWHAQ TMX2 RER1 PRDX5 PDLIM1 GABARAP CCDC88A LMAN1 ACBD3 IFT74 FANCL TNKS2 ATG12 PPP1R15A GTF3C1 DICER1 MRPL23 EIF4E2 EIF3J SMN1 CNOT1 NUSAP1 PPIF NR2F6 RPL15 MIF BEX2 RPAIN SRSF5 QPRT HNRNPA0 TMEM160 PTPRA FDFT1 SMC4 METTL21A RAD50 MT1E NDUFB4 PGAM1 PBRM1 ACADM CUL3 COX6A1 EHMT2 IPO7 MT-ND6 CLCN3 RNMT KMT5A TTC19 FAM204A OCIAD2 ARHGAP21 ZFR FIS1 POLR2D COX20 ZRANB2 RPSA2 MIMS2 RHOB VDAC3 CSNK1A1 PCBP2 WDR76 EDF1 SEC61G PLBD1 PTGR1 SNRPB2 PAFAH1B1 MKKS DHFR ZNF322 JAG2 ROBO2 DNAJB9 GSTP1 C19orf53 DDIT4 EIF4EBP3 PRRC2B ABCF1 RPL7 BUB3 ANP32E SMCHD1 TMOD3 EIF4G3 RPS15A ATP6V0E1 FOXC2 CMTM1 COL1A1 NCKAP1 CNDP2 GSPT1 CNTLN SMARCE1 CHD6 CCT4 TRIM28 COL14A1 ITGB5 NAA20 FOXC1 MMADHC ADH5 CBX3 ZNF451 EEF1AKMT1 MRPS10 MRPL24 REEP5 PUM2 ID3 DNLZ PKIG VMA22 HOXD1 CEP192 DHX9 SIKE1 CCNG1 SEPHS1 AIG1 COL9A2 DCPS ZCCHC9 COX6C LSM6 DEK MRPL53 ERGIC1 GPX1 ITM2C UBB RPL7L1 ZNF358 RPS11 RPP14 TUBB2B EEF1A1 PHLDA1 POLR2I MEIS3 DRC10 EFNB1 LRPAP1 SH3BP5 AP3S1 CA11 CXXC5 UQCC5 IFITM1 TRIL UBA52 COX19 ACE PRSS53 HMGN1 STAG2 FARP1 MZT2B RIOK3 YBX1 PTOV1 TP53BP2 MAGEH1 PNN GTF2F1 ASL MAD2L1 CYC1 CCDC50 BGLAP LENG8 LAPTM4B NDUFB2 SNRNP200 SMC1A PSME1 EEF1B2 DAG1 SNX6 GLRX2 MRPL27 PRDX3 BIRC5 LTN1 BOLA2B IPO5 ANKIB1 RBM28 STAT3 DHX32 SNRPN PDCD5 EIF2S3 GOLGA4 MSI2 SSR3 TWSG1 RAB14 RAP1A MIER1 HSPA1A HNRNPA1L2 COX17 RAB5C GMPS SRSF2 KLF13 NRIP1 KLHL23 HDAC2 NTRK2 MPV17 LDHA ARL3 SRRM1 LAMTOR5 SLC39A4 SSBP4 ACAP2 RAVER1 ARPC2 SUPT16H MSH6 PARP1 RB1 CEP295 GPS2 CDK1 NHP2 NUDCD2 H2AC6 SRD5A3 XRCC5 CD24 RPL22 SELENOS TMEM97 LTV1 RPS12 ANKRD9 BRD4 PPP2R1A TVP23B ERCC6 UCHL5 CSNK2A1 WDR70 FYTTD1 NENF MX1 AIMP1 HOXB5 PUM1 MFGE8 ROGDI CENPH STX12 RNPS1 SLC39A7 HAS2 NBAS SMC6 SPIRE1 YPEL3 CALD1 RMI2 COPB2 LYPLA1 RPL4 USP1 LDAF1 TCEAL4 EZR TXNDC15 PER1 BIVM-ERCC5 METAP2 LZIC NUMA1 SFXN2 NFE2L1 SSNA1 FKBP4 NOP14 MRPS23 RPL7A CAPRIN1 DNAJC19 MCL1 LAMTOR2 TCEA1 RPL11 TRIM24 CKS2 UQCRFS1 HSD17B4 EFHC1 DDRGK1 MCEE SF3B3 PHPT1 POLR2E ALDH1A2 GADD45B HERPUD1 GOLIM4 DAZAP1 TIMELESS FAM184A MTIF2 LTBP1 GINS2 NDUFB10 HELLS IKBIP MTRF1L ZNF664 NDUFS6 KPNA2 VPS28 BCAP29 MARVELD1 CYB5B CANX PDGFRL TIMM10B TMEM106C EIF2AK4 CTDSPL2 PDIA3 CSTB SUGT1 MYL6 CTXN1 CDCA4 PRKDC LSM3 COX7B WDR82 SPCS1 TJP1 RHOBTB3 WDR33 LAPTM4A GGH EIF3B MGA SNF8 FLNA EPB41 HES6 ITGB1 CCT6A TPI1 H2AC8 RTL8B MRPL11 AHCTF1 CCL26 HECTD1 MBTPS1 ARFGAP3 TCF12 DCTPP1 RPLP0 CITED1 SOX4 PRMT1 DNAJC25 ZNF445 UFC1 UBE2Q1 MYCN RPL17 CADM1 COXFA4 ATF3 NRDC HNRNPA1 SMDT1 PM20D2 RERE MACF1 OAZ1 TXLNA TST ERLEC1 SHISA3 PSMB3 XPO1 QKI MRPL3 HPGD CNIH4 DPCD G6PD EP300 SSBP3 PCLAF SECISBP2 COA3 SLC3A2 ATAD5 NKAIN3 UBE2D2 CCDC167 CCNL1 ALYREF ESF1 EEF1G UNKL CHP1 HSPB1 MRPL34 BOD1L1 BTG3 LAMA4 SERF1B SHISA2 MYH9 SPINT2 NOTCH2 NOC3L UBE2V1 KDM3B REPIN1 RBFA GPC3 LDHB EIF5B HLTF NPDC1 SPC25 PCDH17 SPAG9 TRPM7 DYNC1H1 KLHDC3 PIK3R1 SLK THOC3 CUL5 BRD1 PKM ZNF292 M6PR TK1 ZNF107 GDNF IRF1 ZNF493 TOMM7 IL6ST RAB11FIP2 GCN1 FGFR1 RBM27 ELOF1 BSCL2 PPIB ING2 MRPS14 TMEM14B FKBP1A MYL12B PSMD12 MGAT4B METRNL TSN HIF1A DDX17 RPL10A EML4 SMIM20 PCYOX1 POLR3H ECPAS PRKAR2B XPC EPN1 CDC42 COX7A2L CISD2 TYMP B4GALNT4 TMEM59L GPAT3 EIF4A1 DCAF8 ADAM10 THTPA RBM23 ARID5B ACTR2 PPA2 MLXIP SMG6 ARPP19 RCN2 PAOX GANAB LRP3 CASD1 BRCA1 PSAP NREP RBM43 MLLT11 RBM3 SMARCC1 ZFP36L1 OSBPL2 GALNT1 MAP3K4 PREPL SESTD1 PSMB7 RPS4Y2 SLC25A37 LSM12 RPL18 AGGF1 RPLP2 HEBP2 SLBP ACP1 BST2 HOXA10 ZNF528 RABL6 PFDN5 ZNF644 ERCC6L2 CENPC DGKK NUDT1 NSG1 GDI2 SQLE RPS27 EIF3E VPS29 DYNLT1 COMT HSP90AB1 FUBP1 FAM120A PLGRKT ZNF638 TIGAR MRPL40 KIT RRP36 POLR1B PPIL3 PLVAP SPEN IFI27L2 ZCRB1 S100A13 DDX42 YEATS2 PTMA HYOU1 CS TMSB10 ACIN1 ARL2 PSMA1 PPP1R12A POLB SERINC1 GAR1 IGF2BP3 SMARCD1 EIF3D LSM2 PNKD ROMO1 DYNLL2 CERS5 PHAX SOCS3 TIMM17B COX16 ATXN2 ABCE1 EVL ACAD10 PTPN2 MRPS18A SFPQ MIA3 GMPR NAA38 ETFB MYH10 EIF3K USP7 ELOB SYNE2 RAP1B RALA HOXA11 CGGBP1 COMMD1 NLRP1 CTCF YLPM1 RPS17 REST TCEAL3 SCARB2 PIGX DDX18 RARRES2 CALM1 DNAJC21 HUWE1 MPHOSPH8 SMARCAD1 DESI2 MACROH2A1 RPS15 LYPD1 HYI RDH5 MOB1A PRICKLE4 RAB2A TNKS AURKB FNTB EIF3CL USP34 TMC7 SERF2 PNRC2 AKR7A2 MRPS31 TM9SF3 RNASEH2C PEG10 MRPS26 NARF TMSB15A SRSF10 ZNHIT1 DDAH2 COL6A2 APC LSM10 SCHIP1 SUDS3 CBX5 XBP1 SEC62 DDX46 BTBD2 CYCS TPR GLS FERMT2 IGFBP2 RCN1 LRRFIP1 FUOM RPL31 SEC31A DAD1 NDUFS5 EIF3L FKBP8 TOPBP1 NDUFC2 SERP1 HLA-A MYO1B SETD2 CNN2 AIFM3 AHI1 RPL36 ZMYND19 IGFBP4 GGCT AP3S2 DYNLRB2 BASP1 RNH1 ROS1 ARHGAP29 SH3GLB1 MFAP1 ASAP2 SEC11A FBLN1 TGOLN2 BRI3BP BRCA2 RPL19 TPT1 GSTO1 S100A11 SMC3 MAFF SRSF3 RWDD1 EIF4EBP1 USP14 KMT2C LRIF1 CAND1 HSPE1 EXOSC9 HYPK SNRPD3 MEIS2 RAC1 SCP2 CDC5L NAA35 RPL18A ATF6 SEC14L2 CINP KMT2A CCDC14 RAB7A FBXW11 SAE1 DPM1 ACTG1 GAMT COL18A1 CCDC9 ABRACL TOMM20 IGF2 SNRNP70 MEST MSANTD3-TMEFF1 SETX CUL7 SWI5 ENPEP KAT6B ZNF93 TFAM ATOX1 ATL3 BCLAF1 BCL7C TRIP12 CYFIP1 PRELID1 NDUFB3 CSNK1G2 ZFP91 STUB1 TTC3 NUCB2 MCM3 SYNC FKTN CCDC6 TMEM147 NGRN CHMP2A ACOT6 RNF103 BRD7 TIMM8B DPM2 PEBP1 RNASET2 NUCKS1 ATP5MC1 DST HMGB2 ZWINT COL4A2 ARF3 MNS1 TCEAL6 GSTM3 NOL8 SLC2A4RG RPS20 MLEC PET117 UBE2E1 STARD7 ATP1B1 NSD1 SLC25A6 HOXB9 ARHGAP5 ESD PRIM1 GSTM5 ZNF483 PSIP1 JUN CHD7 ZFP36L2 NAP1L1 WNK1 HNRNPD POLD3 ATP1A2 CKLF ARL5A CFAP97 RPL24 POLR2F CHM ZNF708 DUSP1 ICMT NFKBIA HOXB2 CDT1 HGSNAT EDIL3 TUBA1A PCMTD1 CITED2 NHLRC3 RRP1B PHGDH STK24 TINF2 KDELR2 REC8 COA1 CD81 FDPS RABEP1 PAK2 TAF1D CSRP2 RPL27 ZNHIT6 DYNC2H1 OCIAD1 PRRC2A ARL6IP6 MRPL38 SEL1L3 ABHD14A-ACY1 AFDN MANF ZC3H11A MEX3D KLK6 ARGLU1 SHTN1 TMEM134 GAPDH CFAP36 LRRN1 MRPL41 GPI RNF114 KDELR1 TMED9 IGF2BP2 LSM7 TBC1D13 RPL32 RWDD4 POLR3GL CHD3 MRFAP1 TMEM70 NES PFDN6 PDGFC RPS4X ZFP36 CAPZA2 BNIP3 MALSU1 FAT1 TRNT1 NUB1 EHMT1 EIF4H RTF1 SPCS3 DDOST CLU YTHDC1 ABHD2 LDLRAD4 TCEAL7 PLIN2 KCTD20 PTPN11 ARRDC3 ADGRL2 PDZD11 SFT2D1 RAB10 RPL34 UBE2D1 SFRP1 HINT2 SLC22A17 FBXO27 CCDC90B CTSB APBB2 IMPA2 IDI1 TOP2B VMO1 ICE1 YJEFN3 CCNL2 CDV3 ATXN7L3B AASDHPPT AHRR CBX1 EIF4E IP6K2 DCTN3 SARAF FNDC3A ODF2L DNAJB1 TLE4 PTRH2 ALG5 HNRNPAB CASP8AP2 ADGRG2 CYYR1 GTF2I EMC4 POLE4 RPL12 IFITM3 DDX5 VPS13C CENPW CD2AP LPGAT1 CD9 JUNB SPTAN1 PSMB2 SBDS FNBP1L CHCHD10 COX8A PSMB4 NDUFB1 CARM1 ZC3H10 IFRD1 MBD3 CMSS1 SLC25A43 ISYNA1 STAR CEP170 MAL PPM1J CD151 MRPL42 PSMD8 UBAP2L IFT54 RPP30 RPL36AL NIFK ATG3 CDK2AP1 DDX1 DZIP1 CARHSP1 MCM4 FBXO7 MRPS17 MORF4L2 CWC15 PIGY PJA2 AGPAT5 COPRS EGR1 NIPBL DGKA MRPS12 ZNF354C FTH1 COX4I1 RGS2 SF3A2 MT-ND1 HP1BP3 EIF4A2 SDC2 AP1S1 TRIM72 VGLL4 RPL23A NBEAL1 ANKRD11 AKAP9 USP10 PCDHGB5 ZNF581 MYCBP RPL14 CDH11 NMT1 UQCRH ARL6IP1 ZFPM1 RDH11 GCOM1 ITPR1 LSR WT1 TLN1 COX5B LANCL1 SDHC HOXC6 KMT5B NDUFB7 C1QBP CUEDC2 QDPR AP2S1 FXR1 DDT NME3 MRPS34 SNU13 BTG1 SINHCAF HNRNPDL SCAF11 MYO10 NDUFA1 C12orf75 AKT1 ZC3H18 TRIP11 UQCRB C1QTNF12 RPL37 SMAD5 MRAS SCG5 RPS29 SDHAF4 NUDT3 PFN2 RFC1 VAMP8 LSM8 DNAJB6 PIMREG PCDH18 COX7A1 CD320 TMEM132A ACO1 SRP9 MME HNRNPC STRBP URI1 NDUFS2 POLE3 ANKRD12 TRIM25 CXCL12 PRDX4 ATP6V1F RBX1 U2AF1 MTPN CORO7-PAM16 DPH2 MATR3 PTCD1 SALL1 PPP1CA CRABP2 CLK1 ARL16 PTTG1IP ATRX LAP3 CCDC85B HES4 POLR1D CAMK2N1 SNRPG MSH2 EIF3A RPP21 ZMYM4 ADSL KIF2A HMGN4 TIMP3 PKN2 BTF3 ADI1 PAX8 PPP2CB HOOK3 BAX RANBP2 WDR83OS DCDC2 CD63 RBM34 SUGP2 PPFIA1 DPP7 SRBD1 ZDHHC4 MEAF6 PTK7 MGRN1 GOLGB1 EIF2S2 MCFD2 MTREX GAS1 DNMT1 OSBP ARF5 ERBB3 FAU GSTT2B TRA2B SUZ12 PARP6 FBXO9 NOVA1 TMPO MDK CD74 MGST1 SLF2 MIB1 PRKCSH ZNF518B PSMA4 SLC25A4 LIN7C CHMP4A UTRN LMNB1 PGRMC2 ITPR2 RILPL2 BAZ1B CHD4 ATRAID METRN ARL6IP4 POP5 TRA2A
Column: 12864_2026_12908_MOESM2_ESM.xlsx-Supplemental_Table_9-DEGS_NPC_C8_Rhesus_vs_Human; 12864_2026_12908_MOESM2_ESM.xlsx-Supplemental_Table_9-DEGS_NPC_C8_Rhesus_vs_Human

Genes (1619): ARPP19 DLGAP1 SERBP1 MANF LEAP2 LRCH3 LITAF NUDT4 ARF4 SDF2L1 BOD1L1 MAFG ACSL4 CALB1 EMC10 SRSF1 HNRNPA2B1 NDUFB8 PRPF8 ELF3 DYNC2H1 U2AF1 FNTB ANP32A VPS36 SESTD1 WLS WDR83OS SRRM2 TULP3 FDX1 S100A14 RPS4Y2 TRIAP1 UCP2 MRPL33 KRTCAP2 NDUFB11 UQCRB POMP COX6A1 PUM3 TPR HSBP1L1 SRP9 SCAF11 VMP1 BMP7 RAB11FIP2 STAT3 PPP1R15A PSMD8 PCM1 ANAPC16 BBOF1 SENP6 LSM5 PSMD2 KRCC1 KMT5B KLF10 COX7C SNW1 EIF5AL1 RPL14 SH3GLB1 ZFX DDX46 FHOD3 RPS27 DNAJC14 TCF12 CLINT1 AKR7A2 APOC1 AMDHD1 NREP MAL2 LRPPRC ZMYM4 KHDRBS1 LYPD6B RCN1 SMAD5 HIP1 DUSP2 ARMCX2 SUGP2 DDX24 REV3L FTH1 YPEL5 ILF3 RPL13 LCORL TMEM259 CPNE1 ZFP36L1 BCOR TCEA3 RBM27 KIAA1217 MRFAP1 TIMM17A PLXNB2 ECE1 AHNAK NSD3 SLC8A1 VMAC TLN1 RPP14 NMT1 TMEM131L PTGR1 GADD45A EPCAM CAPN7 LDHB RPS4X F11R ADAMTS19 RPL7 TSPYL5 APOE PIBF1 EIF2AK4 TCP1 ZNF33B TAF10 TBC1D4 LARP7 PARP1 CEBPD RPLP1 DNAJC10 MGA PAX8 MSH2 BTN2A2 GINS1 CFDP1 CYSTM1 ROCK2 RTN4 EZR GADD45B ZCCHC9 ZFYVE16 RPL27A EEF1D LRBA CEBPZ MOB3B ARL6IP5 MAFF PHAX KDM1A STX16 CEP162 RMDN3 MYL9 RPS18 SCG5 SRRM1 LSR SRSF9 QTRT1 TM9SF1 CALCOCO2 RB1 EXOC1 HNF1B ANXA4 EVL MATR3 ZNF33A JAK1 CBX3 MMP7 SOS2 FNBP1L MCEE TMEM106B VCAN TSC22D1 WDR13 CHP1 RBBP8 AP1S1 RPL34 CCPG1 TRIM24 FUBP1 RPL31 U2SURP FCGRT TRIM72 NME6 TMPO NDUFB10 TMEM238 RCN2 ARL6IP1 RERE SYNE2 TIA1 MRPS26 ITPR2 PNKD FKTN MAP2K2 TRAPPC5 ECHDC2 SMIM22 GHITM SMARCC2 SEC63 GATA2 NAP1L1 EN2 GNAS SPECC1L EEF1G AP3S1 HES4 WIPI2 COX8A CCNB1IP1 STAG1 HNRNPC MIA3 VPS13A TCEAL4 NUDCD2 GCN1 PHF3 SPRY1 CAV2 COL4A2 SPCS3 GATAD1 ARG2 PHF6 SMARCE1 PDCD11 NONO ARFGAP3 OCIAD2 PRKAR1A SLC25A25 BMS1 SLC39A7 PSIP1 APLP2 GATA3 CS PPIA ZNF493 ERRFI1 ERCC6L2 MYADM TRIM28 CKB AGR2 IFT54 FMN1 ARCN1 APPL1 RPLP0 PPP1R10 RPL18A ANP32E C19orf53 COX16 TBCA HSDL2 NUMA1 ISY1-RAB43 LDHA KIF2A ACTN1 IFITM1 PFDN5 WASL BRK1 DEDD2 CAB39 YBX1 CMTR1 SDHAF4 SYNCRIP HMGA1 SQLE ADD1 COX19 ATF6 PEBP1 COX6B1 PDRG1 RBFA IPO5 CKLF S100A4 SMC3 COXFA4 UQCRQ MIMS2 AGGF1 EIF1 RPS15A HNRNPR EIF4A1 PCBP1 UACA WWP1 RPL15 CEP192 MRPL35 RPS12 ZNF354C DDX50 TRPM7 AHI1 CDC73 SLF2 RPL38 THYN1 PPA1 ATRX DUSP1 PPM1J ANXA5 CSRP2 COL4A5 SYNRG SERPING1 COMMD2 CPE ZNF506 NXT1 PSMB4 AHCTF1 CBX5 UBE2S PDGFA SETD2 PLEKHB2 ZNF483 RAD21 BCCIP NGRN ZNF217 MTREX SCIN RAB1A PVALB ALDH1A1 NOP56 MYO6 ZNF638 EIF3L TNFRSF19 RPL22L1 NAA50 PUM2 SNRPD2 CNKSR3 ACAD10 AKAP9 NOL8 RPL10A COPB1 CD55 NME3 CYCS DDIT3 FAAP20 PRELID1 CAPG IMPA2 RBFOX2 CDC5L LURAP1L GSTM5 LMNA EIF4EBP3 ELF2 ACBD3 CCND1 EIF4G2 TOMM22 ZNF770 NBEAL1 TXNDC17 TST S100A6 SNCG MSN TOP1 ZNF148 ELK3 BLVRA ZC3H10 PPP2R3A SYTL2 BRD8 FKBP4 ZNF528 HNRNPK CAT NR2F6 SF3B1 NDUFB3 WNT9B ZNHIT6 TSPAN13 CASP6 WEE1 KLHL23 FBN2 SHTN1 FOSB FBP1 RTN3 FNDC3A TRIM25 CIAO1 NUCLEOLIN XRCC5 PKM HSD17B4 RAPGEF6 TRIP12 ZC3H18 PRP4K DSTN MTIF2 SSNA1 PODXL2 SAP18 ZNF44 ALDH6A1 UBE2E1 IFITM3 DGCR6L SLC2A4RG METTL9 SUSD1 TNKS PPP1R1A CERS5 ACE BTG3 CARHSP1 TUBA1A RPLP2 NOP10 TLK1 SELENOT RRBP1 RPL4 MGST3 ZNF664 ERLIN2 UQCRH TAB2 SNRPC SEL1L YWHAQ PIK3C2G TMBIM6 COL18A1 ZZZ3 PARP6 DOCK7 RPS28 TPD52 ARL2BP PET117 ARFGEF1 ATF7IP CREB5 CTR9 HYPK HLA-C APMAP NUCKS1 SLK RPL3 IFI27L2 DDX42 EIF3A CHMP4A LAMB1 STK24 STAG2 LIN7C ITGB1 TM9SF3 ITFG2 TFAP2A SPTBN1 KITLG CUL3 RIF1 ZMYND8 SATB1 LTN1 IRS2 KRT10 MEX3D MSANTD3-TMEFF1 CTSD PSMB2 USP1 UNKL ELOF1 NDUFA5 DNPH1 RP9 HMGN4 ZNF681 HNRNPL CLDN3 SUZ12 TSPAN3 PFDN6 CHM KRT19 ACBD5 GSTT2B MTPN TMEM131 BIRC6 FKBP1A PTP4A1 MLF1 CXXC5 COX7A1 HSD17B13 NOVA1 HSD17B11 CCNL1 RNMT FKBP8 SPINK1 B2M PGLS AGRN LBR CCDC66 TMEM45B CD9 HNRNPUL1 TCEAL9 PGAM1 SMG7 PHLDA1 GDF15 GNG11 IDI1 SF3B3 NPC2 MT-ND6 ARL6IP4 CHORDC1 CDC42 ZNF181 LSM3 ESD MSH6 HP1BP3 ARF5 CANX BSCL2 SON QDPR CTNNB1 N4BP2 NUB1 CD99 ID3 DIAPH1 FBXO9 DBN1 TUBA1C CD74 ZFR ABHD2 IGSF9 CFL1 IPO8 RABL6 OLFM2 ZNF514 REL DSEL MGRN1 RPS25 MOB1A BTF3 ZNRF3 KDM5A GOSR2 CSNK2A1 ZNF593 SWI5 LGALS3 HSPA4 EPHB6 HSPA1A GCC2 MRPL23 PTBP3 PNISR OGT NOP14 CDK11A CD83 PTCD1 PFN2 KRIT1 TUBB2B DNAJB4 EPB41 CUTA RBM3 CTNNAL1 CAAP1 CBX1 GLRX5 APBB2 ELMOD3 PLAGL1 MICU1 RPL8 AHRR HNRNPU TPI1 COMMD4 IGF2 MAP2K3 CD46 HSP90AA1 PRPS2 DAG1 CDC50A AURKAIP1 BTBD7 YBX3 NBR1 ADAR NEO1 LHX1 TINF2 GSTM3 SERF2 SERINC1 FDPS LARGE2 FXR1 METAP2 RPL13A RABGAP1 AGPAT2 COMMD3 EGR1 KNOP1 PTGER1 TMSB4X ETFB FAM120A CLDN4 MYCBP2 TRIP11 ADGRF3 TMEM230 SRSF10 PTTG1IP SMARCA5 DDX1 SMARCA1 CCDC12 GGCT RPS4Y1 ATF3 SNRNP70 GLCE PCMTD2 SNX6 QPRT ATG12 RCOR3 HINT1 RNF40 ZFP36 ARPC2 MAP3K4 PRSS53 SEMA3D PTP4A2 FRAS1 ACOT13 DHX9 TCEA2 UBE2Q2 LEO1 PSMA6 ASH1L ISG15 BCL2L2-PABPN1 ANKIB1 KIAA0232 SAT1 SEC61B MYH9 GALNS VPS4B GANAB ICE1 LMNB1 RPS2 STAU1 ATP5IF1 CNOT6L ZNF292 RPL39 AGPS CD24 DNAJB1 ZC3H12A CASC3 WSB1 ATRAID IK CTXN1 COL4A1 NSG1 NEDD9 ATP6V1F CHPT1 ERBB3 SPATS2L RPL35 NT5C1B HOXB6 PKN2 BAZ2B TP53I3 JUND GPRC5B CDKN1A EIF4G1 RFC1 ERBIN RPL26 NR3C2 PREPL DSP TP53BP1 PDCD4 TSTD1 TOP2B NFE2L1 PPP4R3B PIEZO1 CCDC82 VBP1 FIS1 TRIM44 ZNF644 IDH1 MT1E LDLR ZNF146 SMARCD1 HNRNPA3 ALDH7A1 SPTLC2 CTSH PERP JUN ANKRD26 BCAT1 RPL18 RPAIN MRPS34 CREB1 ROS1 KDM5B IFITM2 BAZ1B PRPF31 MRPS21 FOS PNP EYA3 HINT2 PTPRA CLSTN1 SMG6 NAP1L4 RSF1 ANKRD17 SPINT2 EIF2S3 SOX4 GPX4 OAT PHLDA2 S100A11 GOLGA4 OST4 EDF1 IRF2 DNAJB6 GOLIM4 SERTAD1 EFCAB14 PTPMT1 CHD7 FAM234A AASDHPPT CLTC BPHL HLTF COMMD6 SELENBP1 MBNL1 RRP36 EEF1B2 CAND1 ATP1B1 ZNF587 ANP32B SLC25A43 ANO6 PHACTR4 TGOLN2 HDLBP RPL6 SPEN ASAH1 EXOC5 ACIN1 CTSC PUM1 BDP1 APEX1 IRF1 DNMBP DCAF8 GAMT CD320 ATP2C1 EP300 RAN BIVM-ERCC5 AGFG1 ZNF248 MRI1 COX7A2 TRAF4 SUPT16H SLC3A2 SEC31A RBM14 MAP1LC3B IGFBP2 ECHDC1 CEBPZOS ODC1 CGGBP1 ARF6 HIPK3 SRSF6 SRSF5 FGFR1 METRN RNF103 NUDT16 TCEAL8 SNRPG NFIA RSRP1 COX7A2L MDN1 IL6ST MMP2 ELOA CREBBP ERLEC1 KMT5A TMA7 PTMA CYB5A SLBP PDGFD HSPE1 YPEL3 OSER1 CHCHD10 PMAIP1 GPX1 SDHC BAG3 POLR2A EIF4B PTPA SPAG7 PPIG PRSS36 CEP170 PIM1 SLC25A6 PMM2 HNRNPH2 LSM14A AKR1B1 KRT8 PRRC2C SSR3 RPP21 PCBP2 CNDP2 TNRC6A NDFIP1 SMARCC1 LENG8 KMT2A ADH5 DPP7 ACTB BTBD2 FOXP1 FARP1 DPM1 CPD YEATS2 DDX17 RAD23B SLC35E2B ITFG1 CORO7-PAM16 RPL23A TMEM256 GABARAPL2 XPO1 ATXN7L3B DDX39B MLLT3 PIM3 DYNC1H1 PSMB7 HSPH1 NUCB1 SRSF2 MTHFD2L JPT1 ZNF608 LAMTOR5 S100A16 SUDS3 SCP2 SLFN13 PTK7 NMB HSPD1 LCMT1 TIGAR CNST RPL11 QSER1 OCIAD1 PAX2 POLR1D ARL4C CFAP36 CEP350 TRAPPC1 MCL1 UBB SBSPON GFRA1 PAM ZNF358 VPS37B TKT SNRNP200 ESCO1 RPS17 PAK2 ZNF428 LIMS1 CASP8AP2 LAMP2 TOX3 MRPL42 ESF1 UQCRFS1 CALM3 TGIF2 TPM4 HSPA8 TAF15 PRKDC NME1 CHCHD2 CDKN1C PCYOX1 MKNK2 PKHD1 THUMPD3 ADGRL2 DIABLO CAMK2N1 CREM CSNK1G3 TBC1D13 CHCHD5 PHLDB2 ATL3 ZNF395 TMX1 SKIC3 SCPEP1 MAZ CTTNBP2 HOXB7 ARSD MRPL38 UBL5 CNDP1 ZNF160 RPL37 USP10 RNF145 RSRC1 RPL36 FNDC3B MOCS2 OAZ1 FAT1 PPME1 PBLD RUFY3 CD59 TMEM14B ZNF93 LAMP1 DHRS2 CYFIP1 OS9 PLSCR4 RPS27A ZFP36L2 ACP1 NDUFS5 PRKCA API5 DDOST RPL32 UBAP2L LZIC CD2AP SCARB2 CITED2 DGUOK DAZAP1 DHX40 GPRC5A PGRMC1 KDELR1 CUL7 TMSB10 CSRNP1 GAPDH SELENOS FTL MTCH1 DYNC1I2 ISYNA1 PAPSS2 NSRP1 APCDD1 MPHOSPH8 DENR KRT18 GPS2 PDIA3 CST6 RPL17 POP5 RPL28 NCBP2 SNRPE REST IFT74 PLS3 ANK3 PTPRD STMN3 PTGDS ANKRD11 ADNP COPB2 SUB1 CEBPB NDUFV2 SLC44A2 CLIP1 CCDC6 SCAMP1 MSMO1 ABCF1 HNRNPAB GGA3 PIGY BRD9 OSBP ANAPC11 NPM1 ROMO1 AUP1 MAN2A1 RPS3A RGS2 SSBP3 JAM3 EEF1A1 CSTB ASAP2 RAB14 MIEN1 STRN3 EHMT2 DYRK1A ATP1A1 EIF3E MIB1 DDB1 NASP CAPRIN1 URGCP KLF6 CTCF HOOK3 LRPAP1 HSPA5 PAK1 SEC61G MIF ZNF75A GSTO2 GPR160 PDIA4 BZW2 ORMDL1 ZNF165 LGR5 RWDD4 HLA-A GTF2I TOMM20 ZC3H11A MAP3K13 TMEM59L NFIC RPL10 SLC39A8 HOMER2 ZBED1 YWHAH HNMT PPCS RPS23 BZW1 TCEA1 WDR82 IQGAP2 ST13 IGFBP7 ADAMTS1 SMIM1 PEG10 NRDC PAFAH1B1 ADGRG1 MBD3 DLG3 BCLAF1 PJA2 DNAJB11 PIP4K2B RILPL2 METRNL FAM171A1 DNLZ NSD1 ATF4 TOMM7 PHIP ATP5MC1 XKR8 HTATSF1 SMDT1 SRSF3 CDK2AP2 KAT6B LRRFIP1 DMKN PDS5B ARL5A HNRNPA1 LARP4B USP34 TFCP2L1 ELOB BLOC1S5 RPS15 HSPB1 THOC2 FAM229B CSNK1A1 SMC1A BEND5 NUDT21 PDCD6IP CKS2 PFN1 HYI INSIG1 OSBPL8 BTG1 RNASET2 NSA2 ZFPM1 XRCC6 UBTF DDX5 CUL1 CDK5RAP3 IP6K2 SRP14 YJEFN3 TMED5 RNPS1 ARHGAP21 USP28 FSTL1 RNH1 KMT2C MYDGF PGRMC2 UBALD2 RPL19 YTHDC1 RAB9A ARHGAP35 EHMT1 HMGCS1 KIDINS220 UCHL5 CCDC34 EHBP1 APP BRD3 GMNN CALM1 USP6 C12orf75 RUVBL1 FYTTD1 GCOM1 FBXO27 ID4 DNAJA1 SFPQ BRD1 RPL12 APC HSP90AB1 SNX3 CFAP97 MRPS31 GOLGA5 MRPL17 AEBP2 MFAP1 CAMTA1 DICER1 DNAJB9 S100A13 MRPL11 SEC11A RTL8B CHD9 FOSL2 DYNLL2 SLTM ZFP91 NR4A1 FXYD5 NRP1 DEK RPS24 HPGD TIMMDC1 PRICKLE4 SBDS PSMD9 UBE2V1 HMGN1 ZDHHC12 EMC4 SNRPB2 G3BP1 PIK3R1 DCDC2 BRWD1 RNF114 STRBP PPDPF UTRN TNFRSF12A HBS1L IRF3 RPL35A VAV3 JAG2 ARL14EP ZNF22 TOPORS CWC15 GOLM1 PHB2 AKIRIN1 ACAA2 FZD6 DYNLT1 ARGLU1 VIM ATP5PB TSEN54 GPI RDH5 EPHA2 FXYD3 KIF27 YES1 TARDBP DDX23 EIF2S2 FABP3 TIMM17B RANBP2 MAP3K1 B4GALT1 MRPL53 RPL37A PM20D2 DEGS2 PGM1 AKAP12 PDGFRA CD81 SMARCA2 MUC1 PMPCB SDCBP HOOK2 DDX18 KLF4 PAIP2 CHD4 PRKACB RPS13 FLNA ABHD14A-ACY1 HIF1A MAGED1 HSPG2 NCKAP1 HNRNPDL HNRNPH1 ZNF581 TTYH3 ANKZF1 CHD3 CNN2 MBTPS1 BRD10 TNKS2 M6PR CDKN2AIP PTOV1 RPL9 DMXL2 BEX1 ATP6V1G1 ANKRD12 DYNLRB1 RTF1 EXTL2 MYL6 DESI2 JUNB PDCD10 SRPK1 RAB10 LSM14B HES1 HIGD2A ABRACL FREM2 ATP1B3 SNRPD3 RNF7 DYNLRB2 RAB2A RAD50 PICALM CEP70 TXNIP NUDT3 IBTK RPS21 CASD1 RBAK WAPL EHF TBX3 GLB1 FST PCDHGB5 LRRN1 LMAN1 HDAC2 TCAF1 DDT HNRNPH3 KDM3B TMOD3 UXT DNAJC25 HMGCS2 KIF9 SYNE1 UBE2D1 PPP1R12A VEZF1 SERP1 WASF2 RBM34 HNRNPD MACF1 SPTAN1 ZBED5 PRRC2B EMX2 ZFAND5 RNF216 TLE1 ROCK1 RAC1 DBNDD2 BAG1 UBA1 ANAPC15 THRAP3 TMEM123 CSDE1 SDHA SLC12A2 MAGEH1 IFRD1 EPHX2 MPV17 UBXN4 PNN SFT2D1 HECTD1 CNOT1 NDUFS2 TPM1 GABARAP CLCN3 ARHGEF5 RASSF8 YLPM1 CHD6 OXR1 RPL30 CDH3 POU2AF3 ZC3H13 BPTF PKP4 AOC1 APIP NWD2 CLN8 ARHGAP5 HERPUD1 WRN RDH10 MRPL27 TLK2 HUWE1 COX5B GIGYF2 SMU1 DAPK1 RETSAT ADAM10 TBL1XR1 CDC26 UBA52 COX17 RHOB GUK1 ZMYND11 BRD7 NCOA1 GALNT1 HMGB1 RPS11 MORN2 SMIM20 CCDC181 PAXBP1 RPS3 PLP2 CLDN7 NFKBIA TMEM106C DCTN3 PIN4 LLPH CTNNA1 ERH CCT5 ZRANB2 KIF21A LAPTM4A ACTG1 PATZ1 OSTC YWHAE XRN2 TSPAN1 MDK NIPSNAP3B ITGA2 PHYHD1 VWA1 BTG2 TMEM176B BCAM FAM168B TMEM132A XBP1 ANXA3 RBM5 NCOA3 SAFB DPH2 EIF5B MRPS18A RNF20 RPS14 TRIB1 OSBPL2 GOLGB1 PTS MAP4K3 PHF14 MZT2B RHEB AIG1 EIF3CL AQP2 MRPL18 ABHD17A UBE2D2 PAOX MT-ND1 CDKL2 XPC ADAMTS16 NIPBL CUL5 MPHOSPH10 SIVA1 PRDX1 RPL36AL ARL16 FDFT1 DYNLL1 EIF3J FAU ABHD14B RBM26 CHCHD7 PTPN11 PCBD1 PPP3CA GLG1 INPPL1 KDM2A HNRNPA0 CDK2AP1 PRRC2A ITM2C CXADR CRABP2 METTL14 FXYD6
Column: 12864_2026_12908_MOESM2_ESM.xlsx-Supplemental_Table_9-DEGS_UB_C6_Rhesus_vs_Human; 12864_2026_12908_MOESM2_ESM.xlsx-Supplemental_Table_9-DEGS_UB_C6_Rhesus_vs_Human

Paper: PMC13285442 (part 3 of 3)
